Paper: PMC9319245
Gene lists read by software from the paper's tables and supplementary files (Rummagene). Names were converted to human gene symbols, whatever the organism studied; row order is not kept.

Column: ijms-23-07821.nxml--Genes
Caption: CD44, PALB2, MSH2, BRCA1, RAD51C, and MET are susceptible to specific HDGC families (see **Table 1**)  Molecular profiling in HDGCCDH1CTNNA1MAP3K6BRCA1, PALB2, RAD51CDOT1LMSH2METCD44INSRFBXO24
Genes (9): CD44, CDH1, CTNNA1, DOT1L, FBXO24, INSR, MAP3K6, MET, MSH2
